Gene lists read by software from the paper's tables and supplementary files (Rummagene). Names were converted to human gene symbols, whatever the organism studied; row order is not kept.

Genes (36): CD300A NCR3 ICOS TNFRSF14 CD28 CD27 TNFRSF4 TNFRSF9 LILRB1 TIGIT TNFRSF17 CD226 MAFA KLRG1 SLAMF6 CD40 CD200R1 TNFRSF25 KLRB1 CD80 CD72 TNFRSF13B LAIR1 TREML1 CRTAM TNFRSF13C CD209 SLAMF7 KLRK1 CD160 HAVCR1 CD22 TNFRSF18 BTLA CEACAM1 CD300LB
Column: v1.xml-Table_1-Cell_type

Genes (36): BTNL2 ICOSLG CTLA4 BTN2A2 CD96 CD27 TNFSF18 BTNL9 TNFSF9 TNFSF15 CD200 HAVCR1 VTCN1 KLRK1 CD40LG HLA-E VSIG4 LILRA4 BCR SEMA4D SLAMF7 HLA-C JAML CD48 MILR1 TNFRSF14 TNFSF13B CD70 BTN1A1 CD276 CLEC2D TNFSF14 SLAMF6 TNFRSF9 CEACAM1 LAIR1
Column: v1.xml-Table_1-Signal_1

Paper: PMC3176719
